Gene lists read by software from the paper's tables and supplementary files (Rummagene). Names were converted to human gene symbols, whatever the organism studied; row order is not kept.

Genes (11): CASP9, CASP1, KLK4, MEP1A, MMP9, RAB3IL1, PIMREG, CASP3, MEP1B, CPT1C, PMPCB
Column: pr4c00705_si_001.xlsx-Supplementary_table_10-Unnamed_15

Paper: PMC11536439
